Paper: PMC10114989
Gene lists read by software from the paper's tables and supplementary files (Rummagene). Names were converted to human gene symbols, whatever the organism studied; row order is not kept.

Column: KEPI_18_2200366.nxml--Gene
Caption: eight of these genes are associated with hyperandrogenism conditions or related to glucose metabolism (**Table 4**)  CpG sites related by literature review related to hormonal or metabolic parametersDOCK1SLC46A1NOM1CACNA1HCTGFCPPED1SORCS2PCDHB15
Genes (8): DOCK1 CPPED1 CACNA1H PCDHB15 SLC46A1 SORCS2 CCN2 NOM1
